Paper: PMC10020942
Gene lists read by software from the paper's tables and supplementary files (Rummagene). Names were converted to human gene symbols, whatever the organism studied; row order is not kept.

Column: Table_2.xlsx-Sheet1-Unnamed_1
Caption: Click here for additional data file
Genes (385): NHERF1, GLRX5, HDDC2, FCGR3A, MXRA7, HSPB1, GNLY, HLA-C, KRT18, NCAM1, HGS, RCN3, CORO1B, LMNA, GTF2B, ITGB1, ATP2A2, MLEC, MAP1B, HBB, HMGB3, ACSL1, CYTH1, SRRM2, IL16, SYNGR1, AGPS, CTSW, VAPB, ASPH, SELENOH, CORO1C, GLTP, SPAG9, ISOC2, CGGBP1, ALDH3A2, TOM1, ADA, RASGRP2, CES1, CAPG, NAAA, BCAT2, TIMCC, ANPEP, MAOB, AAK1, COLGALT1, OPTN, DPF2, CALD1, HBG1, DENND1C, LBR, ITGAV, GALM, DEF6, PTPRC, PRPF3, RTN4, TES, EHD2, HMGCL, PDIA5, PLOD1, MX1, CBX1, RSU1, AKR1C3, MYO1F, TPSAB1, ARF4, CD99, FKBP1A, CTSB, PURB, APOD, LGALS9, GPD2, IFI30, CD247, FGFR1OP2, EIF2B3, CRYAB, IKZF1, SGSH, RRBP1, LRRC59, CKB, MACROH2A2, ALDH18A1, CXCR4, PRAF2, RIPOR2, SURF4, RHOG, CMAS, FMNL1, SEC63, ARHGEF2, CTNNA1, GGACT, DARS2, KCTD12, ATP6V1C1, CD59, LIMS1, HBA1, UBASH3B, LRPAP1, VPS11, SLC4A1, TM9SF3, ACAA1, ILK, MYO1G, HDLBP, ARRB1, DEFA3, SCCPDH, H1-2, GZMA, HMGN4, LMCD1, UGDH, LGALS1, S100A10, HSPB6, RIGI, BASP1, HMGA1, PF4, MESD, TRNT1, HSD17B4, DAD1, ACTN1, CKAP4, APOA1, DPP7, P4HB, PDIA6, AGR2, PPP2R5A, RCN2, VBP1, CRELD2, EPHX1, RPN1, PPP1R18, ARL1, PAEP, FBN1, THY1, TPD52, LBH, RASSF5, MARCKS, TUBA4A, TFRC, PAICS, GIMAP7, H1-10, MAOA, S100A13, PITRM1, OAS3, ERMP1, DDX60, CAVIN3, LIMD2, ITGAM, IFIT1, NELFCD, LAMC1, TBX21, SLC2A1, FABP5, P4HA1, PAXX, PAPSS2, PRXL2A, CXCL8, ATRN, SERPINE2, PRF1, CTSS, H1-3, S100A1, FLNA, STK10, BTN3A3, HYOU1, ALDH1A2, GMFG, PREX1, CLIC3, SERPINB2, TUBB6, MYH10, PRDX4, TRIM22, TNS1, PMPCB, AOX1, GABPA, VTN, TAGLN, ENPP4, POGLUT3, TP53I3, RBM14, ISG15, PRRC1, LYAR, PDLIM1, DCK, PLOD3, NFATC2, PFAS, YAP1, TRAF3IP3, LMAN1, STX12, ACAP2, SH2D1A, ECI2, PRKAG1, CTBS, RNASEH2C, NNMT, BIN2, BSG, BIN1, LCK, POLDIP3, GIT2, PRKCB, IFIT2, WDR37, RPL36AL, TBC1D10C, GNG2, ERAP2, EEA1, FKBP10, MYO1C, TIMP3, TXNDC5, GLUL, FAM3C, RCN1, LPXN, PRCP, LAMB1, S100A4, FASN, AHCY, H2AC14, ITGAL, PC, OAT, H1-0, CD48, RPN2, SYNE2, CAV1, EFHD2, ACOT7, CD53, PABPC4, KRT81, NME1-NME2, PDIA4, HMGN2, PRPSAP2, LUM, ITGA1, SH3KBP1, GALE, ERO1A, CA1, ARHGAP25, GZMM, FAM107B, CAPN2, ASS1, COL6A2, HSP90B1, ARF5, MGST1, GSTM4, ERI1, CAVIN1, MYDGF, MCM2, KIF2A, FNBP1, GAK, THEMIS2, FYTTD1, GIMAP1, PYGL, CLU, HSPA2, SHMT2, CYRIA, CAPS, DDOST, CRTAP, VIM, TF, CLIC4, PDPR, NUP155, GPX1, NUCB2, ITGB2, ISG20, VAMP8, ALDH1A3, PPBP, MZB1, COMT, TRAP1, HBD, NID1, HVCN1, SLFN5, PARVA, SIPA1, PFKM, TGM2, ACSL5, RAP1GAP2, TNFAIP8, SAMHD1, IDS, APBB1IP, GIMAP4, ZNF22, PGRMC2, CARD11, STK38, NIBAN1, MGMT, PLEC, LGALS3, ALDH7A1, GZMH, FDXR, PCYOX1, VPS37B, SPN, RBP1, TXN, ALDH1A1, COTL1, RASA3, ANXA5, SYTL1, FAM120A, PRPS2, EHD1, NXN, MYL9, MECP2, BDH2, SERPINH1, EPB41, COL6A1, DOCK11, PYHIN1, KRT13, ENSA, CDKN1B, PPP2R2A, PSMD9, CA2, PTGIS, GTF2I, ABHD16A, CASP8, GSTP1

Column: Table_3.xlsx-Sheet1-PC1-loading_protein
Caption: Click here for additional data file
Genes (195): SLFN5, GZMH, PABPC4, HSPA2, ITGB1, AHCY, SAMHD1, HMGN4, CD53, LRPAP1, CAPS, FABP5, TNFAIP8, PTPRC, RRBP1, GALM, MYL9, PLEC, H2AC14, CKB, COTL1, HYOU1, CD247, EHD2, ILK, LGALS3, DEF6, TAGLN, HSPB1, MGST1, TFRC, MYO1C, RAP1GAP2, PDIA6, COL6A1, SERPINE2, PFAS, SERPINH1, S100A4, LMAN1, CALD1, IFIT2, HMGA1, CD48, NNMT, ALDH1A2, VAMP8, ZNF22, ARHGAP25, BTN3A3, FMNL1, ATP6V1C1, DOCK11, SLC2A1, DPF2, P4HB, CTSB, SLC4A1, HBA1, ACOT7, CAPN2, IFIT1, CTNNA1, SH3KBP1, RNASEH2C, THY1, LMNA, OPTN, IL16, COLGALT1, H1-0, TIMP3, LAMB1, ACTN1, LUM, PLOD3, KRT18, PURB, RASGRP2, CARD11, ASS1, GLTP, CRYAB, ALDH1A1, FBN1, PCYOX1, CAPG, LGALS1, RASSF5, RBM14, ANPEP, S100A13, FAM120A, SPN, ITGA1, LRRC59, CAVIN1, HSD17B4, PF4, RASA3, MAOB, LIMD2, UGDH, NCAM1, PPBP, KRT13, PREX1, TP53I3, MZB1, BDH2, TF, RBP1, LYAR, BIN1, CA1, RCN3, TBX21, GLUL, RCN2, S100A1, CES1, CD59, TRAP1, PC, CORO1B, VAPB, DARS2, IKZF1, PDIA4, DEFA3, BASP1, FDXR, UBASH3B, ERI1, NID1, SYTL1, MAOA, GIT2, PRCP, LBH, ABHD16A, RCN1, PRKAG1, OAS3, EFHD2, KIF2A, TXN, NAAA, VPS11, HBG1, CGGBP1, FYTTD1, LAMC1, PRF1, PRKCB, HDLBP, HSP90B1, LCK, HSPB6, HBD, DENND1C, CBX1, H1-2, CKAP4, AKR1C3, ASPH, HBB, PAEP, CLU, MX1, APOA1, PAXX, VIM, LMCD1, RSU1, FASN, TUBA4A, GLRX5, HMGCL, PAPSS2, TNS1, TES, FLNA, TUBB6, GNG2, TPSAB1, MYH10, SIPA1, ANXA5, FGFR1OP2, ARRB1, RPN1, PTGIS, GMFG, PRPSAP2
